Paper: PMC4591547
Source: Rummagene, which extracts columns of genes from supplementary tables. Genes are given as human symbols even where the study used another organism, and not in the table's order.

Column: v1.xml-Table_1-NOX_homologue
Genes (5): NOX5 CYBB NOX3 NOX4 NOX1
